Paper: PMC4051124 (part 1 of 2)
Gene lists read by software from the paper's tables and supplementary files (Rummagene). Names were converted to human gene symbols, whatever the organism studied; row order is not kept.

Column: 1471-2164-15-256-S2.XLSX-WES_HSE-TICAM1_2-Target
Caption: patients who suffered from herpes simplex encephalitis (HSE, core gene TLR3, Additional files 1, **2**)  Additional file 2: Table S2HGCS-prioritized genes for the second HSE patient for whom TICAM1 (TRIF) was the experimentally validated disease-causing gene. This table shows all filtered gene variants identified by WES for the patient, ranked according to their HGC-predicted biological proximity to TLR3. The true HSE-causing gene, TICAM1 (TRIF), in this patient was ranked 1st  Click here for file
Genes (347): SCRT2 ZC3H13 BSN TGFBR1 ANK2 KIRREL3 LSS BNC2 KIF24 CKAP2L MAP3K20 TCHH SLC25A31 TRIM38 LAMC3 TINAGL1 HSP90B1 ZSCAN26 SNTG2 HNF1B MAP2K5 KIF3C DBH OGFOD2 PPP1R12C MRPL43 NADSYN1 LAMA3 ENTREP3 JMY CNOT2 MUC16 SPIDR ZNF500 MTCL2 PNKD VPS13B ARHGAP6 H3-4 HYDIN SLC30A5 EVA1A APOBEC3F TFEC ALDH8A1 KRT33A ZNF76 MRAP2 VAV3 ZNF804A CACNA1S TMEM209 ARHGEF28 ZNF347 TULP3 LRFN3 ALDOA OR4S2 CRIP3 MUC22 TUBAL3 BCAS3 DPEP1 COMMD8 OR5P2 SH3PXD2A MAP4K1 MNX1 H3C1 TMC8 USH1C KDF1 SMTN IQCF5 ZNF2 SIPA1L3 CD320 SLC39A7 KIAA1217 CCHCR1 RWDD2B TEP1 SLC15A4 KLB ELFN2 TICAM1 IFITM5 IKZF4 OVCA2 ATP11B ZIC2 C20orf203 FICD ZCCHC18 TRPM5 MLC1 EFCAB13 MCC RECQL4 CACNG4 PLEKHH3 ISCA2 BTNL8 TMEM119 ABCA13 NDUFS1 RNF10 ABCA7 PIEZO1 HLA-G USP29 UNC13C CATSPERD RPAP3 ALMS1 SLC4A5 TTN COL5A1 CTSL PIGB ZNF674 DGAT1 POLG SETD2 MUC12 TXNRD2 BACH1 ABTB3 CCNH DTNB LRRC10 SDK1 MTCL1 TMEM67 VCAM1 ADCY10 EVA1C CABIN1 TTC12 MMP9 ZNF233 BDP1 SCAF11 MYO9B SCNN1B CIC MYLK2 DUSP7 NKX2-6 NHSL3 ARMCX3 C1orf198 XIRP1 EDEM1 GPR146 FLT1 GTF2IRD1 MASP1 SLC26A9 ARID1B TOP2A COL5A2 DAG1 KRT13 RASEF CIMIP4 ATP6V1C2 PLCG1 CPQ ZXDC SACK1H IGFLR1 ICE1 ZBTB21 CTCFL VN1R2 RTTN LMTK2 CIDEB CCDC63 DNAH3 DHX58 GARIN3 MMP13 CFAP43 MUC5B CUEDC1 OC90 SLC22A6 ADGRE2 MYOCD GRN ZSCAN4 AMPH EYS SOX7 CCKAR TESMIN THRAP3 ZNF780A AQP12B ABT1 TAC4 MUCL3 CNTNAP1 HPS4 SACM1L HELZ2 OBSCN GCKR DYNC2I1 ZNF652 HOOK1 PIK3C2A LRFN1 ABCC3 TUBA3C PARD3 PLEKHG6 TRPM1 ANKMY1 CXCR5 GLYCTK PER3 RHBDF2 TSPOAP1 ITPKA CYP2W1 WDR87 GPN1 FRAT2 EBF4 INTS1 GTF3A CPN1 SOX30 ADAM28 CYB5R4 DNMT3L ACHE BAHCC1 MEIOC IL10RA MYCN FTCD OCM EXOSC3 LAMB2 IL10RB LRRC14B ADAMTS7 ST3GAL3 MIF PAPLN IFI35 DSG2 XPO5 GZF1 MYO18A EP300 SEC24B PALB2 BEND4 PCARE TERF2 ADAMTS3 ADAMTS16 LAMB4 KRT10 PPP1R9A FGF16 PAX8 ENAH SCN10A TSSK3 CATSPERB CCN4 LAG3 MLXIPL HAO1 POMGNT2 VCAN TRIM17 FANCE KCTD1 UGT1A1 GJB4 NPC2 PARP3 HERC2 ARPC4-TTLL3 CCDC120 EFS MIB1 TMTC4 DMBT1 ZFP82 PELP1 C9 ARHGAP28 UBR5 MROH6 ADGRV1 FSIP2 TRAPPC9 NFASC LPIN3 AKAP9 SETD5 ZBTB10 TNFRSF11A QSOX1 CEMIP2 CEP295 PLXNB2 GLTP CYP4Z1 RBPJL RESF1 KLK3 TSPO2 DRC1 KDM3A S1PR4 KIF26A MEGF8 BIN2 TRIM58 ZNF445 DOP1A SYPL2 MMP17 WWC3 ADGRF1 MYOZ1 MIA2 KCNQ5 MRC2 TFR2 ZSCAN5B NPEPL1 OR2Z1 ZNF649 GALR3 RRM2B TAS2R19 IFNW1

Column: 1471-2164-15-256-S15.XLSX-WES_IPD-RBCK1_1-Target
Caption: gene IFNG, Additional files 8, 9, 10, 11, 12, 13 and 14: Table S8-S14 [**15**]  Additional file 15: Table S15HGCS-prioritized genes from the first IPD patient for whom RBCK1 was the experimentally validated disease-causing gene. This table shows all filtered gene variants identified by WES for the patient, ranked according to their HGC-predicted biological proximity to IKBKG. The true IPD-causing gene, RBCK1, was ranked 15th  Click here for file
Genes (482): CCT2 SEMA4F UTP6 HMGXB4 ALOX15 ASB4 TMPRSS13 LARGE1 VPS45 WDR36 MAML1 MCM9 CACHD1 MRPL47 CCDC80 NEFM RSPO2 ACAD10 TONSL RINT1 UQCC4 ZBTB44 ZNF490 NAT10 LEUTX OR5T1 ZNF609 MYO9A SLC24A1 STARD9 MUC16 ADGRV1 LRP12 AHCYL2 OR5C1 CACNA1D HES1 GRIA1 RBL1 SPATS2 SYNE2 GDE1 SLC25A25 SLC7A14 CHMP6 ULBP1 UPB1 TJAP1 PTK6 STARD8 PRPF18 USH2A SEC16B AMZ2 AAAS PRPF6 TDRD9 ACAD11 WAPL ZNF573 DLAT FN1 KCNA2 ADCK1 PYROXD2 NEFL EPHB1 SELENOO LRRTM2 ABCA1 SEC24C DOP1A AGO1 HLA-E AK1 OR8D2 PDE6A CAND1 RIMS1 ZNF33B CCN1 GPR161 CHD1L SLC3A1 TAP1 HAUS7 ZBTB3 POLG GNA14 SLC15A5 ATP6V1A QRICH1 RAF1 DOP1B MCM4 OR52N4 EAPP CILP ABCB5 TPRG1 AKAP5 DYNC2I1 DRG1 NWD2 MYOM1 POLA1 ALG13 NEBL ARHGAP25 HORMAD2 NRXN1 EIF5B TBC1D7 LRPPRC NUP214 MYO18B MERTK DST DPP6 DNAH5 C17orf75 UBN2 DNAH3 OR5F1 OR4D9 CACNA1H CHRNA9 SPAG5 DNAAF4 STAG2 ABHD6 TANC2 EML4 MTMR6 EPHB2 GAPT ZNF776 C2CD3 SUN1 LAS1L DNM3 MS4A2 SEC63 FGF12 MINAR1 TMTC1 AFF3 GPR155 KRTAP16-1 RNF19B DCUN1D4 TTC39B PSKH1 NHSL1 SENP7 KDM4E ANAPC7 HIPK3 MED23 FMO3 SLC6A8 ANK2 CEP192 SPIDR NEK1 SFSWAP SACS SLC19A3 SERAC1 ZBTB8A SRRM5 KCNH5 SESTD1 ROR2 RYR3 PPP2R5A MORF4L2 SATL1 FAM216A FGD4 MSTN WDR55 DPYSL5 CHD1 ERBB3 EPG5 CSH2 TLE4 ABCC12 DR1 KCNK2 A2M SDC1 DOCK11 HLA-DQA1 TKTL1 ALS2 LAMA4 PUS3 GPCPD1 AKAP6 CHODL ATF7 PGAP1 TNFAIP3 KNG1 SLC9A6 ANKFY1 SLC4A1AP TXK TOGARAM1 RPLP0 CNNM1 ITPR1 TSLIG3B PCDH20 IP6K1 EMC1 RGMB UBR4 HMOX2 QSOX1 ZAN ABO LCOR SLC25A10 RCN3 GIN1 PCDHA4 MPC1 SHOC1 CAMK1D L3MBTL3 YLPM1 RBCK1 PVR TSSC4 AFG2A SFMBT2 AFDN SEC62 NF1 SBNO1 C1QTNF3 NEK10 PCDHGA9 MAPKBP1 COL11A1 NT5DC3 TAOK3 SH3BGR FSD2 OR5T3 DDX20 MYO6 OR2L5 ARAP2 LTN1 HYKK DPY19L4 NAV2 C1QTNF2 MYPN ATP9B ZFHX3 FAT3 TAS1R1 INTS6 TRIM5 ERI2 MAN1A1 POU4F3 ZNF561 XPNPEP1 RNF44 FUBP3 USPL1 PHRF1 CAMK1G SRRM2 RASGRP3 IQGAP2 ATP2C1 EXOSC10 CTCFL ZNF2 ARHGEF39 CERT1 SLC35G2 MYO16 VPS13A AMPD3 NCOA2 APOB ARMH4 PTCH1 APP EPB41L4B EPB41L4A VEGFB SMC2 ART1 CREB3L1 SLC39A10 HSF5 MCF2L2 RFC2 C9 ZNF462 AKAP9 CPD KDM5A DCP1B RALGAPB TMC1 PIK3R6 ZNF586 LIG3 MIMS1 TESK2 TSPAN8 RAPH1 ARHGAP24 EXOC1 ZFAND2A CREBBP KMT2C ANK3 NAP1L3 MRI1 S1PR4 ACOX3 DTHD1 TTN GPRC5B ZNF425 CHD9 PRDM2 FAM221B IQGAP3 PHC2 PYCR1 OR4K5 HIF1AN SVEP1 RHBDL1 MCUB FTMT RNF212 PCDHGB1 IRAG2 SCN4A SLC4A10 NFRKB MDN1 APBA2 DNAH11 HLA-F ATP7A ENTREP3 GABRA1 ULK4 TROAP FBXO28 TMEM245 ZNF365 MLIP MAGI1 SVOP ZNF268 FRY IFT140 SLCO4C1 XRCC5 CALD1 COL12A1 NKRF CADPS2 NTS MYH7B BCL2L11 ZBTB9 GRIP2 AP3B1 CFDP1 PRRG2 ACBD3 BCAR3 CADM2 KRT40 AHNAK2 ZNF799 FSIP2 TENM4 CHD5 PPEF1 NETO1 WDFY3 ACVR1B MYCL ZNF667 ANKRD13C ZNF354A PLCB2 USP13 DNAJB9 COL4A1 ATP2B3 BLTP2 BRF2 UBAP2L EID3 CSMD2 TMEM209 PLXNB2 ACTL7B TMEM208 C5 MTOR PRUNE2 MCM3AP HOXD3 CNNM2 EPHA10 SLC39A9 FAM131A INCENP KLHDC7B PDZD2 FAM149A BCAS3 HK3 BPHL LHFPL5 MAPK15 ORAI3 INO80 OR5T2 ZNF74 CABYR ROBO1 KAT5 RYR2 SCLY THADA FCER1A SPEF2 ABL2 ZMYM5 DCAF7 BRAT1 PTAFR NBPF3 HHIPL2 CNNM4 ZNF823 ALK OTUD4 COL1A2 CDH3 NUDT21 SLC22A9 SIM2 UBR3 MUC6 SYNE1 XPC VPS39 CAPN3 OR9K2 BPTF SHPRH CBARP WDR19 TBC1D14 GLI2 ALPK2 GORAB SH3PXD2A KCNH7 GPR108 C3orf62

Column: 1471-2164-15-256-S9.XLSX-WES_MSMD-IFNGR2_2-Target
Caption: S1-S7 [14], Mendelian susceptibility to mycobacterial disease (MSMD, core gene IFNG, Additional files 8, **9**)  Additional file 9: Table S9HGCS-prioritized genes from the second MSMD patient for whom IFNGR2 was the experimentally validated disease-causing gene. This table shows all filtered gene variants identified by WES for the patient, ranked according to their HGC-predicted biological proximity to IFNG. The true MSMD-causing gene, IFNGR2, was ranked 1st  Click here for file
Genes (334): PM20D1 TRPC4AP ITPR3 SPAG1 TRPV6 NES SMIM21 LHX4 ZC3H15 NDUFB4 CPNE9 CCDC51 TNFRSF25 VWA5A PARP10 GBE1 COL22A1 CYP4A11 FAM193B OR51F1 SNX30 ADGRD2 HHIPL2 RIN3 IFIT1 TRMT6 BPTF ABCA7 SETD7 FAM13B HIVEP3 LRRC45 ZNF287 TKT CSHL1 ACOX3 RALGAPA2 SLC43A2 CST8 CABIN1 GP2 OS9 OPA3 CAPRIN2 MCCC2 HBG1 VSIR ATF7 OR52I1 NOM1 DIO2 OR6A2 SYNJ2 SGPP1 PRICKLE1 CALR RUSC2 POLI EVPL PDE4DIP ANKRD24 GPR37 TNFRSF21 PIAS4 NEDD4 CDH22 LAMA1 B4GALNT4 GJA3 APOL4 ANK2 SH3RF3 SYT4 NISCH CELSR1 OLFML2A NCOA2 OR4K5 LYST HLA-DRB1 HSPG2 SH2B2 ATRN FAT1 TNFAIP2 LGR5 OR2D2 ACMSD DEFB116 MS4A7 SYNE1 USP34 POLN EHBP1 DYNC1H1 KIF20B EML6 TENM2 PODXL2 CHGA CCDC30 HNMT PTPRB ADGRL4 SCN7A EML5 TEX36 CFAP92 POSTN KRT3 CRLS1 TMC7 ZNF282 RSKR TCP11 TTC36 RXFP4 GPRC5A EVC2 PKD2 LILRB5 ERV3-1 CEACAM19 TSHZ1 ZNF609 PYCR1 TRIOBP RIN2 EPHA7 VSTM4 BLTP3B LACTB2 TMC6 OR7G3 PTPN13 DHX8 ALDH3A2 SRCAP ARFGEF3 GOSR1 NUDT18 EDRF1 PAOX FOXD1 ATRAID MYO5A MMP27 TTBK1 BIRC6 EPHB6 ZNF620 IGDCC3 TIAM2 CYP1B1 CBR1 EVI5 SHANK1 TIAM1 SHROOM3 OR2AG1 ADCY3 CBL CNNM4 FCAR CABP2 WNT7A MAP2 CHST6 CHIC1 SLC26A9 BRD10 PHKB PALM3 ADGRV1 BLTP2 DHX35 RAD54L WRN HEPHL1 SNAPC4 FAM47A ESF1 H1-6 RASGEF1B MFN1 R3HDM2 VWA8 CCDC116 RNASEH1 MUC16 CRACDL FST EDDM3A TTN DNAH7 CNTROB ZDHHC1 ANKS1B AHR UBR2 PDK4 IL18RAP CRIM1 IFNGR2 NUTM1 RAB23 GTF2IRD1 ARVCF WDFY4 PHYHD1 PLSCR5 HS3ST1 NEK4 NFRKB WDR7 ZFPM2 DNAH8 ARHGAP9 BCAS3 JHY HOXB3 CFAP221 ZNF239 TNFSF4 SLC7A7 LGI3 ARNT NDRG2 HP1BP3 PDE1C ALS2 OR4A5 TUT7 PKHD1L1 FBN2 MYEOV TMPRSS9 CPNE7 RP1L1 ANKS6 ZNF142 CALML6 TAS2R31 S100A5 PXDNL LTB4R2 EXD2 SLC22A10 CASP8 ADGRA2 NDC80 EFHD1 TEX47 SRPRA MANEAL TWSG1 IL4 ERMAP EFNB2 PEX6 ZNF816 PRAG1 TSGA10IP BAG3 DLC1 CPLANE1 NLRP5 AIM2 PCDHA1 IFI30 EGFR GFOD2 FAM184B ZKSCAN1 TRPV5 USP37 CYP26A1 TMEM178A ZNF829 CRYBG3 ST7L CNTN2 GPER1 IL10RA SEC16A CNTN5 JPH1 ITGAD INTS8 PLCH1 HERC5 VRTN TRPM5 KIRREL1 FHL5 PPP1R9B MED12L ATP2B2 ZNF469 CNPY4 WNT5A OR8G5 UXS1 FAM222B CR1 LRTM3 PTER C16orf96 RNPEPL1 MYBPC2 DHX29 PMVK PLA1A MAPK8IP2 MYPOP MET DNAJC10 ESCO1 WDR81 PLEKHA7 CFAP47 DCHS1 RTP1 ARRDC1 COL15A1 DNHD1 GDPD4 ABCA1 TMBIM4 COL5A3 CXCR3 CCDC80 LETM1 RBMXL3

Column: 1471-2164-15-256-S16.XLSX-WES_IPD-RBCK1_2-Target
Caption: of the HGCS to prioritize candidate genes in high-throughput data, using WES data for **16**  Additional file 16: Table S16HGCS-prioritized genes from the second IPD patient for whom RBCK1 was the experimentally validated disease-causing gene. This table shows all filtered gene variants identified by WES for the patient, ranked according to their HGC-predicted biological proximity to IKBKG. The true IPD-causing gene, RBCK1, was ranked 18th  Click here for file
Genes (473): PROM2 PPRC1 OR5H2 ACCSL RBM24 CCN1 CNNM2 VPS45 SMAD4 MAML1 ARMH4 MS4A2 RGS3 SPHKAP COL12A1 ACSM1 HECTD3 DHX38 ADIPOR2 CEP164 SLFNL1 ATP9B HEPHL1 CYP27B1 DRICH1 CTTNBP2NL OR52W1 MUC16 ACTN2 LGR5 ADCY2 CFDP1 FMN2 SAPCD1 ABCA8 SLC45A3 SERAC1 POLD3 CYB561A3 AKAP6 MCF2L2 AHCTF1 SVOP TIGD6 NETO1 NWD2 RYR3 RALGAPB RP1 ZNF397 CUL9 DLG5 PRUNE2 KIAA0586 UQCRH MS4A12 ZNF573 POLR1F FOXN2 SPEF2 ITIH4 MTOR NOS1 SLC7A14 KRT76 APOB ESRP1 IQSEC2 ATP11C ALDH9A1 DYNAP IL17RB ZNF33B KRTAP16-1 TTC21A TNPO3 ZER1 CATSPER1 TENM4 ZNF426 CNOT6L SON RBL2 SEC11C PYGL ASB11 SLC22A9 TCEANC2 PTPN13 ZMIZ2 SLC26A4 PREX2 GINS3 CREBBP APP ZNF213 WNT5A DHODH OR4Q3 RAPH1 ZNF354A TCEAL7 WIPI1 OR4D9 ERC1 ENTREP3 VCP SESTD1 CREB3L1 ABCC12 OFD1 KDM3B ADAMTS7 HLA-E DGKA GSTM4 KCTD20 TMC4 HUWE1 RYR2 ZNF335 RELN TMEM209 FLNB TRAF1 SYNE1 KRT40 ZFHX3 LEUTX C9orf43 SCN4A NEK10 PATJ ULBP1 LRRC34 SHOX2 AKAP5 IQGAP3 RRBP1 PCM1 NLGN1 EIF2S3 SPAG5 L3MBTL3 SHPRH SMC2 MCM9 KCNK2 LRP12 KCNA2 PSKH1 HECTD4 CRISPLD2 DENND4A LIPF CDC42BPG RAP1GAP FBXO28 TEPSIN RAF1 CAND1 NOTCH4 ZFYVE26 THSD7B TRIM5 RIOK2 HLA-DQA2 ATG2B KIAA0753 CACNA1E CHD9 URB1 ANKRD1 MED23 DSG3 RGS2 ANKRD34B TBXAS1 MIMS1 LDAH AMZ2 WDR19 CACNB4 ZNF559 SBSN WNT2B ASB1 UNC5B EPHB1 POU2F3 ASXL2 C17orf75 RPGRIP1 SEL1L3 KRT5 ADAMTS4 TTC3 HK3 SNX17 C6 DNAH5 SNAPC1 HMGXB4 PHC2 TTLL2 GFM2 HHIPL2 GNG2 ZBTB8A MAGI1 ZBTB3 MTMR1 DOP1B UBAP2L ZNF19 ZNF292 RBCK1 SCN1A HAUS7 PCDH18 VPS29 ARID1B BCOR NMT2 ITPKB ABHD6 C3orf62 RHNO1 TAOK3 ANKRD13C AHR DPY19L3 IDH1 GLI2 PRSS41 FCER1A ZNF462 VPS39 COX6B2 SLC6A11 OR5C1 PSMD1 FSD2 ACTL6A TIMELESS SRRM2 USP7 NUP210 SERPINB10 LPIN2 A2M PIWIL1 ZNF365 FAT3 CA8 DRC12 FAM221B PKP1 CHGB UBN2 NXPH2 NBPF3 PI16 STARD9 CPD OSBPL1A KCNU1 ZSCAN5B GPLD1 SYT2 IRAG2 PARS2 ST8SIA2 IBTK WAPL NF1 BRAT1 WDR17 KIRREL3 PVR RNF212 NSG2 OR8D2 SVEP1 LIN37 TMEM120B USPL1 INO80E GKN2 PCIF1 CABIN1 BEND3 RPL37 PKHD1 LZTR1 MYO18B ADAMTS3 CCDC50 SLC3A1 TTLL11 DGKG SEL1L LTN1 SNRNP200 FAM227A COQ6 SGPL1 BARD1 IFT122 LPA MAF KLHL1 ARSK LACTB SH3BGR DNAH11 TUBGCP5 ADA2 SMG6 CUL4B OR1J2 UPB1 MACF1 CSMD2 PDIA3 GRIK2 SEC62 CERT1 OR10S1 IL6ST LAMA3 SLC26A9 PTGER2 LRRTM2 ATP13A5 RGSL1 MRPL47 EPB41L4A ZHX2 DHX9 BLTP2 PDZD2 SULF1 ARHGEF39 OAS2 MCM3AP DAZAP2 FGD1 USP21 LBP CAPN3 FAM193A MYOM1 CYP4Z1 GCNT3 TRAPPC2L PCDHGA9 STBD1 ANK3 CIZ1 EID3 TMEM132D SPATS2L IP6K1 MYO5A GRPR BCAS3 TMEM41B EVPL CCDC90B PLEKHN1 TLE1 DENND2D LRP2 SHC2 SUSD3 PLA2G10 CACNA2D4 ROCK2 CACHD1 RESF1 SLITRK1 NAV2 NFXL1 UBR4 ALAS2 CDS2 PRDM9 UGT2B7 KAT5 NME7 MSH6 ZNF627 RCBTB2 LIPN MCM4 C9 OSBPL8 ZNF799 MMS22L TCTN2 MYH7B CD36 CHODL ZNF490 FAM149A CPED1 TSPYL5 MIA3 STOML3 AHCYL2 TONSL TKTL1 LZTS1 RPS23 GNA14 TTI1 TUBA3C CMAS PCDH12 AFTPH ISCA2 NTNG2 MSRA CLN6 HHATL FTMT BPTF DNAJB9 PHIP SEMA5A MIA PRDM2 MYO9A SH3RF3 RPUSD3 NASP SLC15A5 MDN1 LYZL1 PHRF1 ABCA1 NEB BRCA2 CLCN5 TMEM63A NAT10 A2ML1 CAMK1G RSF1 TTN GRIP2 ZNF776 ZBTB8B CILP TSPAN8 FAM216A KCNH2 SYNJ2 PIK3R6 GAPT OR52N4 GABRB2 ZNF766 GPR161 SYNE2 MYOF SUN1 KIF21A FIS1 NEK9 DPY19L4 PRRC2B

Column: 1471-2164-15-256-S13.XLSX-WES_MSMD-IL12RB1_2-Target
Caption: to mycobacterial disease (MSMD, core gene IFNG, Additional files 8, 9, 10, 11, 12, **13**)  Additional file 13: Table S13HGCS-prioritized genes from the second MSMD patient for whom IL12RB1 was the experimentally validated disease-causing gene. This table shows all filtered gene variants identified by WES for the patient, ranked according to their HGC-predicted biological proximity to IFNG. The true MSMD-causing gene, IL12RB1, was ranked 2nd  Click here for file
Genes (328): FARP1 MYH8 RPS6KA3 NSUN5 GGT5 DHX35 MUC21 RGS3 PLEKHG1 ZNF519 ADAM18 CASP4 EPS8L2 MYOM2 RPAP1 SASH1 RIMBP2 ASB9 DCP1B GALK2 TYSND1 HRCT1 KIAA0825 RBMXL3 RGS2 KPRP BTBD8 SLC24A4 TMIGD1 CACNA1H WDHD1 DRD4 ZNF419 IDI1 TNXB ABCB4 SUPT6H SMCR8 FNDC4 LONP1 WASHC5 RTN3 DOCK2 KIF19 BMP8A BRAT1 IL12RB1 POM121L12 CFL2 NMRK1 CNOT6L KRT2 SHOC1 BBS5 GPSM2 CACHD1 VPS51 XIRP1 PARP9 ACTN4 LUZP4 NONO NUDT1 SHANK2 UBIAD1 SMARCA2 EEF1A2 RASGRP3 UBA7 PCLO MUC16 SLU7 CREB3L1 GSTA3 RASSF4 KRT9 VIT GLB1L FAM222A TLN2 MOCOS HERC2 SLC22A24 GTF2E1 LARGE1 HAP1 TBC1D31 NOP2 PHETA1 ZNF28 CLCA4 TTC28 NUP98 RPN1 DNAJC5G FGD5 LBP OSM DYRK4 TDRD1 COL11A2 CACNG7 KATNAL2 DYSF USP53 SPTAN1 ECE2 SCAP CNOT3 MSH2 TBC1D2 ARHGEF28 SKIL MYO15A HTT GPR142 SSUH2 PARVB ABCF3 CLCN1 SLC22A13 UCP2 MYO7A CARTPT NCOA6 KIF1C NTRK1 DIDO1 COG5 SIRPB1 FREM3 MRTFB ZNF217 TMEM120B N4BP1 NEK4 LRP2 SUN2 MGAT1 GLOD4 CR1 OR5AS1 GPKOW SAE1 TTN KRT34 RBM15B TMEM169 STK36 SCTR PGS1 SIGIRR CCDC141 AP2S1 PCDHB12 ADPRHL1 GLDN MAGEB2 SARM1 CR2 DLGAP2 ITPRID2 RHOT2 FUT2 FSCN3 NR4A3 REG1A TSKS CPS1 NUMA1 C8G MORC2 OR4C45 MISP GAK SYT14 ARMCX5-GPRASP2 SRRM2 GRIN3A CHD8 PTPN13 FRMD4B TMOD1 POLD3 HSF5 HMGXB3 PILRB PAQR4 OR1C1 MOB2 CCDC183 CACNA1D NUP214 EPB41L5 CD276 CROCC CYP24A1 KIFC3 SDK1 LAMP5 SPOPL LRRC74A FOXD1 MYH2 RTL4 CYP4X1 C19orf81 PLEKHG4B CCDC88C TACSTD2 SLC30A4 NMD3 KCNQ1 MFSD12 SLFN5 NBEAL2 NEB BIRC6 MYH7B SYTL3 TMEM161A CRNKL1 PDE11A SCMH1 ITLN1 WDFY3 ACD ZC3HAV1 GHDC UBAC1 ASB6 CUBN SLC29A2 MIF TTC21B ZNF786 RASGRF1 ATG9B FSD2 OR2B3 BRCA2 KNL1 FRS2 SPMIP7 GALNT15 PTRHD1 IRAG2 SPRY1 TTI1 TRIO MYBPHL DHRS4 ZNF814 CAPN14 GCNT2 SLC32A1 EPB42 FARP2 FCER2 NUDT13 TNK2 GARNL3 IFNA14 HCAR2 SEC16B DCT PKD1L2 PER1 UGT1A4 CSPP1 BBX MAN1B1 MYH9 MGAT4A DSP SFI1 ATP2B4 ARFGEF3 TECTA ANLN USP35 MED22 NME4 TNFRSF18 DSC1 PKD2L1 NLRP8 NUP58 MLH3 VWF BSN KSR2 C8A CDCA2 BLOC1S3 RRM2 ST3GAL5 BDH2 PRKCA GABRR3 MAGEB18 DRC7 PLCB2 SLC67A1 COL6A2 TFEB TSTD2 MTMR11 ANO1 FAM161A IL4I1 PLXNA4 OPTN RHOBTB2 UTRN MICB HIVEP1 OR6A2 FMN2 RARRES1 FAT1 EXOC3 MCM4 GCN1 TTC3 OGFR SPTBN4 PRPS1L1

Column: 1471-2164-15-256-S6.XLSX-WES_HSE-UNC93B1_1-Target
Caption: of the HGCS to prioritize candidate genes in high-throughput data, using WES data for 1**6**  Additional file 6: Table S6HGCS-prioritized genes for the first HSE patient for whom UNC93B1 was the experimentally validated disease-causing gene. This table shows all filtered gene variants identified by WES for the patient, ranked according to HGC-predicted biological proximity to TLR3. The true HSE-causing gene, UNC93B1, was ranked 1st  Click here for file
Genes (244): MUC6 RBMS1 CRTAP NBEAL2 FANCF ADAMTS1 MYBPH RAB4A PLEKHG5 FMNL1 DPPA2 PEX2 CTDP1 KIF4B ALPK3 PGAP6 COL1A2 ITIH5 SFXN5 RGS9 BCO2 VPS13B AKNA EFCC1 PANX2 PGM1 AKAP13 CYP3A4 RERE C6orf132 ARMC9 DDX51 RREB1 PLCL1 SYCP2L INTS6L ZNF596 DMGDH PDS5B SASH1 PLXNA1 SNAPC4 NDUFV1 PDE4D TOP2A ESRRB BRCA2 FER1L6 YY1AP1 ADAMTS6 MYRIP ERCC6L MTMR9 SS18 PRPF38B FAT4 COL27A1 GPR37L1 BPIFB4 SEC14L5 KITLG DGKQ FEZF1 MYO19 CMYA5 PAPLN ADGRD2 IL34 SLC12A3 NDST2 PRMT9 RELCH FBXW5 FAM114A1 SUCO GRIN3B PGAP1 OR1N2 GASK1B EME1 ITGB4 NKTR A4GNT PPM1K VWA5B2 TXNRD2 PSMD13 NUDT9 C7 LINGO4 TRIOBP THSD4 AOC2 VN1R5 SIX1 CCDC81 TTN MED13 CUX2 RBMXL3 TNFRSF19 OBSCN CC2D1A BABAM2 HTATSF1 PTPN23 LANCL2 OR52N1 ZCCHC24 SERPINI1 KIAA1210 FAM184A SLC26A6 OR52N2 NOTCH1 KCP EYA3 ARID5B CAPN9 VWA5B1 LRTM3 TESPA1 SNAI3 POP5 MEGF11 BBS10 NAA11 CARF HDHD5 CYP20A1 CDK12 CCDC74B ABRA RTTN ARHGAP45 CDH23 PCSK4 PPARGC1B MANBA STEAP2 AVIL KRIT1 KLHL35 EXOC3L1 TNRC6A AFF3 ZWINT PROZ LSG1 STAB1 MAPK15 F12 UNC93B1 ZNF462 TMTC3 RALGDS OTOF PARD3 XPO6 RPAP1 KLF17 ATG2B WIZ PRR23C COL6A5 STK10 TTC3 FZD10 UGCG CHUK GJD3 CALCB NAV3 IFITM5 HOXA1 UGT1A8 SLC1A1 CNTNAP5 FBF1 CHD2 CCDC33 ASPRV1 CLK4 BCL11A ZAR1 IPO4 ZNF263 DBF4B HERC5 VSTM2L MC5R PLPP6 GPR158 EXOC3 SHFL RBM11 USH1C MINPP1 FRMD3 LPP LAMA2 SBSN FBN2 PCDHB6 GAK TMEM221 IRF5 DNAH7 ANKLE2 CBFA2T3 NLRP8 P3H1 ESCO2 ZNF365 MUC16 LRRC15 TRPM3 MROH7 KCNK18 TRPM5 PC EGFL7 LILRA4 PRX CHKB ATAD3B ANXA7 C9orf152 POC5 GARNL3 TAS2R5 DNAH17 LRWD1 SPNS3 ZNF282 C4BPA RFC5 TRPM6 LIFR AKAP1 GREB1L RBL2 CLUL1 MDM4

Column: 1471-2164-15-256-S4.XLSX-WES_HSE-TBK1_2-Target
Caption: suffered from herpes simplex encephalitis (HSE, core gene TLR3, Additional files 1, 2, 3, **4**)  Additional file 4: Table S4HGCS-prioritized genes for the second HSE patient for whom TBK1 was the experimentally validated disease-causing gene. This table shows all filtered gene variants identified by WES for the patient, ranked according to their HGC-predicted biological proximity to TLR3. The true HSE-causing gene, TBK1, was ranked 1st  Click here for file
Genes (238): MYH15 APOL4 KIR2DS4 REV3L CEP170 BARD1 PRR12 ZNF526 TSSK1B PLBD2 ZNF706 NRAP ZNF717 TNFRSF18 ASXL2 MACF1 LRRC32 ANKRD30B PDZD7 PTPRU ACACB ACAN GIT2 FN1 DPYS SLC75A1 SLC9A3 PITRM1 LRRC18 ENOX1 NCAPD2 MYH8 LRP2 IL18R1 MIB1 RIC3 RGS3 SLC6A16 SRSF8 HIPK4 SLFN11 PEG10 IKBKE ITGA3 ZFHX3 SSC5D CES2 MKI67 GUCY2F BRD2 CBL RFX7 AMDHD1 IHO1 PNLIPRP2 BCLAF3 CPXM2 SHARPIN TST MS4A8 PURA SLC16A4 FPGS GPBAR1 TC2N ZNF547 ERCC6 TRIM2 TNFRSF10B MYL6 KIF27 LIG4 ASXL1 RBP5 RHO RYR1 GRID2 NR2C1 FRMPD2 PCYT1A RSPH6A OCRL SRRM5 CD177 ZNF284 MYO1C XRCC1 QSOX1 FBF1 BRCA2 C8G BBS5 SYDE1 TRIM60 PNPLA7 TENM2 TAF4 UNC13B CDC27 TBK1 AGAP3 KRT39 SLC37A4 CHAF1A RNH1 TUBGCP6 ZNF229 PIP4K2C MYO15A DHX58 DPEP3 AEBP1 F12 SPATA31F1 PDLIM1 SLC26A5 MST1R GPR158 ARID3C RREB1 ADGRE3 ZNF844 CNBD2 BPIFB3 SPTBN1 IGSF23 TBCD ABHD12 WASHC4 DMD DNAJC28 AP3D1 RYR3 TRPM1 MANBA GLI1 UTP4 NR6A1 ZNF155 PPP4R1 MYOD1 CTNNA1 HYDIN PLIN2 WRAP53 BLNK N4BP2 PKHD1L1 ZNF318 FBN3 HTRA4 LZTS2 BLM CPZ MTRR SDK2 SLIT1 IGFALS BSDC1 CHD8 OR2T2 ZKSCAN2 ZNF124 KRT6C SIPA1L2 SELPLG NOTCH4 AP2A2 FANCD2 RAB13 XKR6 PLCE1 PLIN4 TRMT13 TCF25 PSKH1 MYO16 DDX27 CEP95 CPA5 NLRP14 CEMIP2 EHD4 STON1 WDR44 TLCD5 ZMYM6 EEF1D ASPSCR1 PRC1 ABCA13 ASB18 PACS1 FLYWCH1 AKR7A2 ARV1 CAPN5 NRIP1 CALML5 MYO1G MAML1 FRYL EPHA3 ACRBP ABLIM2 SNX2 GIPC3 NDNF THAP8 NUP85 PDE5A MYO10 MAP3K15 TRIM38 RPUSD4 PLA2G3 AMOT CEP290 OR1N1 RMDN2 DZANK1 LPA ATP2B4 SREBF1 BCHE FMN1 MIEN1 SAMD9 CDKL5 MRPS5 SERPINB3 LGI4 NOC3L PTPN23 ESR2 SLC50A1 CFAP263 CSPG4

Column: 1471-2164-15-256-S14.XLSX-WES_MSMD-IL12B-Target
Caption: gene TLR3, Additional files 1, 2, 3, 4, 5, 6 and 7: Table S1-S7 [**14**]  Additional file 14: Table S14HGCS-prioritized genes from an MSMD patient for whom IL12B was the experimentally validated disease-causing gene. This table shows all filtered gene variants identified by WES for the patient, ranked according to their HGC-predicted biological proximity to IFNG. The true MSMD-causing gene, IL12B, was ranked 1st  Click here for file
Genes (341): DCLRE1B PNMA8A TANK ITLN2 MRPS22 SHISA6 DERA KRT19 PCDHB6 FADS6 RP1 POC1A CSTL1 URB2 BORCS6 ZNF222 WDTC1 ADGRE3 CACNA1D RPGRIP1 MEX3B MARVELD3 ZNF107 SNX14 ELF5 GTPBP10 LRRC55 DLL1 CFAP184 TAF6L MYH2 SFTPB NTN1 ABCA2 ITGB4 BCR C16orf95 POLR3A GP6 NTRK3 BDP1 FAM3D NEU2 PLCD1 MRPL39 KIAA0040 WNT8B MROH2B PRRX1 LRP4 PLB1 SULT2B1 STRC IFIH1 PCM1 NPPA ATP13A1 BAZ2A CLEC9A PRRC2C RAP1GAP2 NCAPH2 OR2W1 ALOX12 TNN MANF LDLRAD4 GBP4 ABHD14B RNF32 CLEC1A BCLAF3 SCRIB PRR35 CHST14 MDGA1 CHI3L1 FAT3 CNST LIPG CYP2D6 OR10A4 SLC4A5 FER1L5 ZNF558 SMC4 ZNF443 TERT KIF9 PKD1L2 EFHB ALMS1 KCNQ3 CENPF BPIFA1 FAM234A AP5Z1 LAMA3 AKAP11 MISP EHD2 GBX1 RGS22 ADCY4 SLC22A16 DHX58 ADGRB2 RAPGEF5 RYR3 BBS12 DDX53 LYVE1 NAALAD2 ATP2B1 MUC4 OR2C3 SUPT20HL2 SCAMP4 GPD1L ZNRF3 TEX10 NUP210 MCM9 C10orf71 ZBED11 TMEM126B FOXD1 ZNF507 VIL1 REPIN1 KLHL4 DPY19L1 SLC35E1 FSIP2 NRXN1 TMEM44 DMXL1 ASCL1 MERTK RRP1B PKD2L1 MYOF POLDIP3 CEP57L1 WDR87 PPP1R12A MUC17 ATP10B CROT NUP98 SPTLC3 LRBA GPR143 COL6A5 HSPA4L ZAP70 LPGAT1 SEC61A1 INTS8 SIRT3 SUGT1 INHA RABGAP1 CLDN5 KATNIP NEIL2 SOX5 FMN2 TMC5 EPB41L4A RASA2 SLITRK6 RIN2 CHAD GOLGA2 IL36R LRRC34 OR8B12 IDH2 SFMBT2 TTC38 PROSER3 FREM2 ARHGAP9 SAMD4A MTUS1 EXOC7 FRK ALPK3 DPRX PRSS22 DSE TFAP2C MYBBP1A GLCE SIGLEC12 COL2A1 RPF1 BRD10 TAAR2 EPYC GPR183 PDS5B RBCK1 PSKH2 SLC6A9 DHX29 LTBP4 PTX3 MON1B ITGA1 PDCD2 TMEM68 CYP2F1 IL12B TCF4 TTLL3 ATP5MGL VLDLR WEE1 TSPAN19 ALKBH7 EFCAB13 LMTK3 GPCPD1 CPTP SPNS2 FGD3 TTN TMEM184A PKHD1 ZNF410 FAM186A TRIM37 UNC80 SLC17A3 TBX21 SACK1H TRIP10 SWI5 MAP4K1 CYP4A11 PDZRN4 KIF2B MUC20 MC4R UBE4B DMBX1 PKDREJ ZNRF4 NUAK1 TMEM200C DLK2 APOL2 MAN2C1 DNAH3 CUTA TOR2A ACLY WNK4 ZNF462 ITGAX SHOC1 ADGRG4 POR IP6K3 DRC7 IL22RA1 SAXO6 WDFY3 PACC1 TCEAL8 PCDHB9 PPP1R7 COL18A1 PSMB11 APLF PIK3IP1 SYTL4 ZCCHC13 ZNF556 TFEB NUTM1 CCDC185 TXLNB GUCY1A1 TBC1D5 DNAH9 RTN1 SLC16A10 ADAMTS20 BIRC6 CLEC5A ZC3H15 UROC1 FIGN MSMO1 CLIC6 MMP14 RECQL5 ZNF667 RLF SMG5 PKD1L1 MSH6 DNAH6 SLC3A1 SDAD1 PRKCH TMTC1 CERKL SACK1G SLC39A4 R3HCC1 KRTAP3-3 NXPE1 MAGEB6 MYO15A TNFRSF6B MYOM2 AHNAK ABCA13 TRIM34 RTL10 NRIP1 MCPH1 GSTA4 RTL5 ARMC8 FASN OR4K14 SCN8A GPRC5A KDM6A ADAMTS7 HCN3 NPHP4 ASB13 RUSF1 DNAJC1 CAD
